Paper: PMC7369970
Gene lists read by software from the paper's tables and supplementary files (Rummagene). Names were converted to human gene symbols, whatever the organism studied; row order is not kept.

Column: ijms-21-04802-s001.xlsx-Plasma-Unnamed_2
Caption: Click here for additional data file
Genes (208): H1-2 KRT10 CDH13 F13B PPBP APOL1 PZP ITIH2 KNG1 KRT5 F9 IGFBP2 APOA4 F2 CRP A1BG F12 CFHR3 KRT2 PLG HNRNPM KRT9 ALB C8G PFN1 APOD HBB CNDP1 AGT CFP MMP13 F11 SERPINF1 CFH APOH CD5L PLTP FGG TTR CDH5 SAA2 KRT14 LATS1 ENO1 APOE RBP4 SH3BGRL3 SERPINC1 MED31 NUCB1 GC MASP1 CFHR2 TMSB4X APOB CSN1S1 TLN1 C7 CFHR1 PAFAH2 FCN2 CST3 TSGA10 HABP2 LGALS3BP C3 CPN1 ACTG1 ORM2 C8A PROC IGFBP6 CDK12 C4BPA AHSG CFD SAA4 CPN2 HBD ABCB9 VWF TF EFEMP1 GSN APOF PF4 CFL1 IGFALS GPX3 AMBP ACTB CD14 HPX CLEC3B FGA H1-4 MBL2 C6 ATRN APOC3 APOL3 SHBG HBA1 PROS1 IGFBP4 VASN KRT16 CPB2 APOC1 SELENOP F10 PGLYRP2 PRDX2 APOA2 C1QC CEL CSN3 F13A1 PRG4 TUBB1 BCHE C1RL HRG ITIH4 CFB SERPING1 SERPINF2 PRR4 SERPIND1 KRT17 AFM FETUB C4BPB C1QB RYR2 CFHR4 C4B SERPINA10 SPATA7 RAD21 SERPINA6 ORM1 CELSR2 SAA1 LRG1 CUX1 B2M IGFBP3 LUM HP ITIH1 RCSD1 CFI H1-5 GRK6 A2M KLKB1 KRT6C HGFAC APOM C1QA ACADL ITIH3 KRT1 MTBP APOA1 LCAT CLU APOC2 FLNA C4A MINK1 C2 SERPINA1 BTD FN1 PON1 LYZ FBLN1 GTF3C1 C1S CFHR5 F5 ECM1 GP1BA CP FCN3 C1R THBS1 PROZ FGB VTN PIGR C8B CSN2 FCGBP CD44 JCHAIN LPA HPR PI16 SERPINA3 TUBA4A STATH C5 IGF2 GPLD1 C9
